Source: Rummagene, which extracts columns of genes from supplementary tables. Genes are given as human symbols even where the study used another organism, and not in the table's order.

Genes (6): ACTB APPL2 ATP6V0A1 CLIC4 SLC23A2 SSX2IP
Column: 1471-2164-10-571.nxml--Genes
Caption: (Dup intra) duplications, our assembly comparisons were mainly based on these two criteria. Table **5**  FISH comparison of two bovine genome assembliesno geneCLIC4SSX2IPAPPL2SLC23A2ATP6V0A1ACTB

Paper: PMC2796684
